Paper: PMC3217937 (part 6 of 20)
Source: Rummagene, which extracts columns of genes from supplementary tables. Genes are given as human symbols even where the study used another organism, and not in the table's order.

Column: 1756-0500-4-471-S5.XLS-sourceBatch660110-Breast_tumor_metastasis_or_not_Sorlie_T_et_al
Caption: In the total of 7**5**  Additional file 5Table S4. 72 differentially expressed gene sets  Click here for file
Genes (1067): ABCB5 ABCC2 ABCE1 ABCG8 ABHD12 ABR ACAT2 ACER3 ACKR1 ACOT12 ACSL6 ACSM2A ACSM6 ACTL7A ADAM8 ADAMTS9 ADARB2 ADCK5 ADCY1 ADCYAP1 ADD2 ADD3 ADGRL2 ADGRL3 ADGRL4 ADH5 ADHFE1 AGGF1 AGT AHCYL2 AHSA1 AK7 AK9 AKAP13 ALG10B ALPK1 ALS2CL AMMECR1 AMOTL1 ANAPC16 ANGEL2 ANK3 ANKRD22 ANKRD44 AOC3 AP3B1 APBB1IP APLP2 APOA1 APOBEC1 APOE AQP2 AQP5 ARG2 ARHGAP15 ARHGAP19 ARHGEF16 ARHGEF39 ARK2C ARL6IP5 ARMC9 ARPC1B ARPC2 ASCL1 ASPA ASPH ASTN1 ATG16L1 ATP13A3 ATP5PB ATXN10 ATXN7L1 AVL9 B2M BACE2 BBX BCL2L13 BCS1L BDH1 BEND5 BEST3 BICD1 BLMH BMPR2 BOC BPTF BRCA1 BRD1 BRI3BP BRIP1 BTBD19 BTG1 BTK BTN2A2 BTN3A3 C11orf71 C12orf60 C1R C1RL C1orf87 C20orf144 C2CD3 C3AR1 C5orf22 CA8 CACUL1 CADM1 CALCOCO2 CALD1 CAMP CAMSAP2 CAPZA1 CASP2 CATSPERZ CAV1 CBX3 CCBE1 CCDC137 CCDC150 CCDC38 CCDC51 CCDC70 CCDC88A CCSER2 CCT3 CCT8L2 CD163 CD34 CD36 CD38 CD40 CD48 CD53 CD58 CD68 CD93 CDHR3 CDK19 CDK20 CENPI CENPQ CEP192 CEP57L1 CEP68 CEP70 CEP76 CEP89 CEPT1 CERS4 CFAP107 CFAP61 CFD CFHR1 CHADL CHD2 CHD9 CHDH CHEK1 CHRD CHRM5 CHRNA5 CHSY1 CIC CISD2 CLCF1 CLCNKA CLDN1 CLDN18 CLEC18B CLEC2B CLTRN CLUL1 CMIP CNKSR3 CNN3 CNOT3 CNTN1 COL17A1 COL1A1 COL9A3 COLEC12 COLGALT2 COPS5 COPS8 CPEB4 CPNE5 CPSF2 CPSF7 CPXM1 CREB3L2 CREM CRH CRTAC1 CRYBA1 CS CSDC2 CSF2RB CSMD1 CSNK1A1 CSPG5 CSPP1 CSRP2 CSTA CSTPP1 CTNNB1 CTNNBL1 CXCL8 CXCL9 CYBB CYP19A1 CYP1B1 CYP2C8 CYP39A1 CYP4B1 CYTL1 DAB1 DAZAP2 DDN DDX24 DDX3X DDX3Y DEFB119 DENND11 DENND4A DGCR2 DHRS7 DHX35 DHX8 DIO1 DIXDC1 DLD DLG1 DLG3 DNAAF6 DNAH1 DNAH9 DNAI4 DNAJB5 DNAJB7 DNAJC4 DNASE1L1 DNHD1 DOCK11 DOCK8 DPYD DRAM1 DRAM2 DTNBP1 DUSP12 DUSP5 DUSP6 DVL2 DYRK1B E2F4 EDN2 EEF1E1 EFNB1 EFNB2 EFS EGFR EIF2S1 EIF3L EIF4EBP1 EIF4EBP2 EIF4ENIF1 EIF4G1 ELAC2 ELAVL3 ELK3 ELP3 EMC3 ENC1 ENTREP2 EPB41L2 EPB41L5 EPHX1 EPS8L3 ERBB2 ERCC1 ERCC3 ERCC6L ERMP1 ERN1 ERO1A ERO1B ESAM ESCO2 ESR1 ESS2 ETS2 EVI2A EVI2B EXOSC5 EXT1 F11R F2R FAAH FABP1 FADS2 FAM184A FAM219B FAM3C FAM3D FARP1 FAS FAT1 FAXC FBLN2 FBXO27 FBXO45 FBXO46 FCGR2B FERMT1 FERMT2 FGA FGF1 FGF20 FGFR1OP2 FGR FLAD1 FLT3LG FOXC1 FOXN3 FOXO1 FREY1 FSCN2 FZD4 FZD7 GABARAP GABPA GABRB3 GADD45G GARIN1B GARRE1 GAS2L2 GASK1A GATA4 GBP1 GCA GCKR GCLM GCSAML GDA GDF3 GGA2 GGCX GGTLC2 GIGYF1 GIMAP5 GJB1 GJB2 GJB5 GKN2 GLIS1 GLRX3 GMFB GNAI3 GNAO1 GNB1 GNG3 GOLIM4 GORASP1 GPATCH3 GPLD1 GPR107 GPR155 GPR15LG GPR65 GPSM2 GRIN2A GRIP1 GRK5 GRM3 GRP GRWD1 GSS GSTCD GTF2B GTF2H1 GTPBP10 GTSE1 GUCA2A GULP1 H2AZ2 HAPSTR1 HBB HCFC2 HCLS1 HDAC9 HDHD5 HDIP1 HECTD4 HEG1 HERC4 HHIP HIPK2 HLA-DMB HLA-DPA1 HLA-DPB1 HLA-DQA1 HLA-DQB1 HLA-DRB1 HMGN4 HNRNPA1 HNRNPU HPCAL1 HPS4 HPS6 HSD17B2 HSPA13 HSPA4L HTT HUWE1 ID2 ID3 IFIT2 IFNAR1 IFRD1 IGF1 IGF2 IGHMBP2 IL10RB IL13RA1 IL15RA IL17RB IL1B IL1RAP IL23A ING3 INHBC INPP1 INPP5K INSL4 INTS7 IQGAP2 IRAG2 IRF2BPL IRX3 ISX ITGB2 ITGB3 ITIH4 ITM2B IVD JAG2 JAK2 JDP2 KAT7 KBTBD2 KCNH2 KCNH8 KCNK2 KCTD1 KDF1 KDM5A KIAA0319 KIAA2013 KIF24 KIN KLHL27 KLHL3 KLHL5 KRIT1 KRT17 KRT19 KRT34 KRT5 KRT73 KSR2 KYAT3 LACTB2 LAMC1 LAPTM5 LARP4 LARP7 LATS2 LDLR LDLRAD4 LGALS4 LGALS7 LGI3 LHFPL6 LIAS LIF LIFR LIN37 LIPA LIPG LIX1L LMAN1 LMAN2 LMO2 LMO4 LPAR6 LPCAT2 LPCAT4 LRP6 LRRC19 LRRC23 LRRC75B LSAMP LYN LYPD6 MACROD1 MAF MAFG MAP3K20 MAP4K3 MAP4K5 MAP7D3 MAPK1 MBIP MBP MCAT MCHR1 MCL1 MCM4 MCMDC2 MDFI MDH2 MDM4 ME3 MEAF6 MED12 MED16 MED21 MEGF11 MEOX1 METAP1 METAP2 METTL16 METTL8 MFAP4 MFN1 MGAT3 MGAT4A MID1 MKRN2 MLANA MLLT10 MMAA MMP13 MMP16 MMP7 MMRN2 MNDA MOBP MOG MOSMO MOV10L1 MPO MPPED1 MPST MRE11 MRPL4 MRPS28 MS4A6A MS4A8 MSH5 MTAP MTERF4 MTF2 MTFR1 MTHFSD MTR MUC1 MUC15 MUC2 MYB MYBPH MYD88 MYO1B MYO9B MYOF MYORG NAA10 NACC2 NAIP NAP1L2 NAPG NAT14 NAV1 NBL1 NCAM2 NCF2 NCK1 NCKAP1 NCOA1 NCOA4 NDST2 NDUFA3 NEMP2 NETO2 NEURL1 NFASC NFAT5 NFE2L2 NFIX NFKBIA NFYB NID2 NIPSNAP1 NKAPD1 NKG7 NKX2-1 NLN NLRP1 NMNAT3 NOL4 NOL4L NONO NOTCH1 NOTCH3 NPTN NRBF2 NREP NRP2 NSD2 NSMCE4A NSUN3 NTHL1 NTRK2 NUCB1 NUFIP2 NUP153 NUP160 OAZ3 OGDH OLIG1 OPCML ORC4 ORM2 OSBP2 OSBPL3 OXCT1 OXSR1 P4HB PAK2 PAK6 PARG PAX1 PBX3 PCBP2 PCLAF PCM1 PCNX4 PCSK6 PCYT1A PDCD5 PDE12 PDE6H PDE9A PDGFD PDLIM3 PDPK1 PELO PET117 PEX14 PEX26 PEX7 PGAM5 PGCKA1 PHACTR2 PHF20L1 PHF3 PHKG1 PHLPP1 PHYH PICALM PIK3CG PIP5K1B PIWIL1 PJA2 PKP3 PLA2G12B PLA2G4A PLAUR PLCG2 PLCXD3 PLEK PLEKHG5 PLIN2 PLP2 PLPP2 PLTP PMS1 PODXL POFUT1 POLM POLR2A POLR2B POLR2H POPDC2 PPARA PPHLN1 PPIG PPM1K PPP1R12A PPP1R12B PPP1R8 PPP2R1B PPP2R2A PPP3R1 PPP4R3B PRG2 PRKAG1 PRKCZ PRKD3 PRM2 PRORP PRPF31 PRRC2C PRRG1 PRSS12 PSD3 PSIP1 PSKH1 PSMD13 PSORS1C1 PTCD3 PTGER4 PTPRE PTPRZ1 PUM1 PWP2 PWWP2B PXDNL PYGL QRICH2 R3HCC1 RAB2A RAB3GAP2 RAB40B RAB4B RAB6A RABGAP1L RABGEF1 RABL3 RAI14 RAMP2 RANBP17 RANBP6 RAP1A RAP1B RAP2C RAPGEF2 RASL11A RASSF7 RBBP6 RBM25 RBM26 RBMS1 RBSN RCAN1 RCAN2 RCOR3 RECK REEP1 REG3A REM1 RERE RFC3 RFPL2 RGPD5 RHBDD3 RHOB RHOBTB3 RIC3 RICTOR RIOK3 RLBP1 RNASEH1 RND1 RNF19A RNH1 RNPC3 ROBO2 ROCK1 ROS1 RPGRIP1L RPL12 RPL31 RPL6 RPS13 RPS27A RPS6KA3 RPTOR RREB1 RRP1 RRP1B RSPH14 RSPH9 RSPO3 SACK1H SAMSN1 SAPCD2 SAXO1 SCAF11 SCAMP1 SCAPER SCFD1 SCGB1C1 SCML1 SCN2A SDS SEC13 SEC22B SEC61G SEL1L SEMA6C SEMG1 SENP8 SERPINB1 SERPINB4 SERPINB6 SERPING1 SETX SF1 SFTPA1 SGK1 SGO1 SH2B3 SH3GLB1 SH3KBP1 SH3TC2 SLA SLC13A3 SLC14A1 SLC17A2 SLC19A2 SLC1A2 SLC22A2 SLC22A8 SLC23A3 SLC24A1 SLC25A17 SLC25A21 SLC25A31 SLC25A38 SLC25A45 SLC27A2 SLC2A5 SLC33A1 SLC35F6 SLC38A2 SLC45A4 SLC4A3 SLC5A8 SLC66A1 SLC68A1 SLC6A20 SLC9A2 SLC9B1 SLCO3A1 SLF2 SLTM SLX4 SMAD2 SMAD3 SMC3 SMC6 SMG7 SMNDC1 SMURF2 SNRPA SNU13 SNX19 SOAT1 SOCS3 SOS1 SOX17 SOX3 SOX7 SP1 SPDL1 SPMIP3 SPOCK1 SPRR1B SPTLC3 SREBF1 SREBF2 SRGN SRP72 SRPRB SRSF12 SRSF2 SSR2 SSR3 ST3GAL2 STARD4 STAT1 STAT2 STAT5B STEAP2 STK17A STK4 STMP1 STOML2 STX16 STX3 STX4 STX6 STXBP6 SUSD6 SYAP1 SYN3 SYNCRIP SYT1 SYT4 SYT6 TACC2 TACSTD2 TAF1B TALDO1 TANK TASP1 TATDN3 TCAF1 TCAIM TCEA1 TCF12 TCF20 TCF4 TCHP TCTN2 TDRD6 TEAD1 TECRL TENT5B TFCP2 TGFB2 TGFBR2 TGM1 THAP2 THAP3 THUMPD1 TIMM50 TIMP3 TKT TLCD4 TLX2 TM2D1 TMEFF2 TMEM169 TMEM176B TMEM184C TMEM203 TMEM223 TMEM230 TMEM263 TMEM68 TMEM79 TMEM8B TMF1 TMLHE TMPRSS4 TMX4 TNK2 TOMM5 TOP2A TP53I11 TP53TG5 TPGS2 TPM1 TPMT TPPP TRAIP TRANK1 TRAPPC11 TRAPPC13 TRIM14 TRIM24 TRIM25 TRIM27 TRIM36 TRIOBP TRMT6 TRPS1 TSNARE1 TST TULP3 TXNDC8 TXNDC9 TXNIP TXNL4A TYSND1 U2AF1L4 UBE2G1 UBE2G2 UBE2W UBQLN3 UBR1 UBXN10 UCN UGCG UGP2 UGT2B4 UGT2B7 ULK1 UNC45A UNK UQCR11 URGCP USP2 USP43 USP7 UST UVRAG VAMP7 VEZF1 VLDLR VPS26C VPS41 VPS53 VPS72 VSTM2A WAPL WARS1 WDR45B WDTC1 WFDC2 WIPI2 WIZ WNK2 WNK3 WNT4 WNT5A WWC1 XIRP2 XPR1 YARS1 YARS2 YES1 ZACN ZBTB34 ZBTB35 ZBTB6 ZC3H12B ZDHHC21 ZDHHC22 ZFAND2B ZFP37 ZFP64 ZMYM6 ZNF148 ZNF195 ZNF264 ZNF320 ZNF345 ZNF384 ZNF496 ZNF512B ZNF551 ZNF558 ZNF559 ZNF561 ZNF579 ZNF701 ZNF74 ZNF791 ZNF8 ZNF81 ZNF862 ZNHIT3 ZPBP ZSCAN29 ZXDC

Column: 1756-0500-4-471-S5.XLS-sourceBatch660110-Breast_tumor_ER_alpha_category_IHC_Sotiriou_C_et_al
Caption: In the total of 7**5**  Additional file 5Table S4. 72 differentially expressed gene sets  Click here for file
Genes (1306): A2M ABI1 ABL1 ACADL ACADSB ACAP3 ACIN1 ACOT4 ACP1 ACTA2 ACTB ACTG2 ADA ADAM15 ADAM17 ADAMTSL4 ADCY7 ADIRF ADRA2A ADSL ADSS2 AFP AGA AGL AGO2 AIF1 AIG1 AIM2 AK2 AKAP10 AKTIP ALCAM ALDH1A3 ALDH3A2 ALDH3B1 ALDH6A1 ALPP ALS2CL AMFR ANGPT2 ANKRD46 ANKRD7 ANOS1 ANXA1 AOC3 AOX1 AP3B1 APC APEX1 APOBEC3A APOE APPBP2 APPL2 APRT AQP5 ARG1 ARG2 ARID4A ARL3 ARL4C ARL6IP1 ARMCX3 ARNT2 ARPC1B ARPC2 ARSA ASAH1 ASAP1 ASF1A ASGR2 ASL ATF3 ATF4 ATG9B ATP1B3 ATP6V0A2 ATP7A ATRX ATXN1L AUH AURKA AURKB AZIN1 BAD BAK1 BAP1 BAZ2A BBOF1 BCAT2 BCKDHA BCL2 BCL2A1 BCL2L2 BCL3 BCL7A BCL7B BCL9 BCLAF1 BCR BICRAL BIRC3 BLK BLVRA BLZF1 BMI1 BMP1 BMPR1A BMPR2 BNIP3 BNIP3L BORCS5 BRAF BRCC3 BRD8 BSG BTAF1 BTF3 BTG1 BTG2 BTN2A1 BTN2A2 BTN3A1 BTN3A3 BUB1 BUD31 C1QC C1QTNF1 C1R C1orf21 C1orf50 C4A CACNA1D CACNA2D2 CALD1 CAMK1 CAMK2D CAMP CAPN1 CAPN12 CAPN7 CASP1 CASP10 CASP3 CASP4 CBFB CBR4 CBS CBX3 CBX5 CCDC106 CCDC86 CCL13 CCL16 CCL18 CCL19 CCL2 CCL4L1 CCL7 CCND2 CCNE1 CCNG2 CCNH CCNI CCNY CCP110 CCPG1 CCR1 CCR2 CCR5 CCT4 CCT8 CD151 CD180 CD1C CD2 CD200 CD37 CD38 CD3D CD3E CD3G CD40 CD46 CD48 CD5 CD52 CD53 CD59 CD74 CD79A CD79B CD83 CD86 CD8B CD9 CDC123 CDC20 CDC25B CDC42 CDC6 CDH2 CDIPT CDK16 CDK2 CDK2AP1 CDK5 CDK7 CDKN1A CDKN1B CDKN2A CDKN2C CEACAM5 CEACAM6 CELSR2 CENPF CEP290 CES2 CETN3 CFAP69 CFB CFLAR CGRRF1 CHD1 CHD2 CHEK1 CHERP CHI3L1 CHI3L2 CHL1 CHMP1A CIITA CIPC CISD1 CISH CITED2 CKAP4 CKAP5 CKS2 CLCN3 CLDN10 CLDN3 CLGN CLIC1 CLK1 CLK2 CLPS CLTC CMPK2 CMTM7 CNOT9 CNP COG2 COL3A1 COL4A2 COPB1 COPS8 COQ6 CORO1A COX17 CP CPN2 CPNE6 CPZ CR1 CRADD CREBBP CREBRF CREM CRHBP CRIP2 CRKL CRTAP CSF2RB CSK CSNK1A1 CSNK1G2 CSNK2A1 CSNK2A2 CSRP2 CTAG1A CTBP1 CTBP2 CTDSPL CTNNA1 CTNNA2 CTSC CUL4A CUL5 CX3CL1 CXCL1 CXCL10 CXCL5 CXCL9 CXCR2 CXCR5 CXCR6 CYBB CYP2J2 CYP4B1 CYRIA CYTH1 CYTH2 CYTH4 CYTIP DAD1 DARS1 DAZAP2 DCAF8 DCBLD2 DCLK1 DCTD DCTN1 DDB1 DDR1 DDX17 DDX21 DEFA1 DGCR2 DGKD DGUOK DHPS DHRS1 DHX34 DLC1 DLGAP5 DLX4 DLX5 DMD DMWD DNAAF1 DNAJC12 DOCK7 DOK1 DPP6 DPYSL2 DRAP1 DRG1 DSC2 DUSP2 DUSP28 DUSP5 DUSP6 DUSP7 DYNC1LI2 DYNLT3 E2F3 E2F4 E2F5 ECI1 ECM1 EDEM1 EDN1 EDNRA EED EEF2 EFCAB14 EFR3A EGFR EHD1 EIF2B5 EIF2S1 EIF3B EIF3G EIF4E EIF5 ELF4 ELK1 ELMO1 ELOA ELOB ELP2 EML2 EMP2 ENC1 ENOX2 ENPP1 ENTREP3 EPB41L1 EPC1 EPHA4 EPHB1 EPHB3 EPHB6 EPHX2 EPS8 ERCC8 ERI3 ESR1 ESS2 ETV5 ETV6 EVI5 EWSR1 EXOSC10 EXT1 F5 FAAH FABP3 FABP5 FABP7 FADD FAH FAM110A FAM110B FAM120A FAM131B FAM135A FAM13A FANCG FAS FASTKD4 FBL FBXL2 FCER1G FCGR2B FCGRT FDFT1 FDPS FEN1 FERMT3 FGF1 FGF13 FGFR3 FGR FIG4 FLNA FLNB FLOT1 FOLH1 FOLR2 FOSL2 FPGT FPR1 FRY FTH1 FTL FUBP3 FUCA1 FUT4 FUT8 FYB1 FYN GABARAP GABRE GABRP GAMT GART GAS2 GATA2 GATA3 GATA6 GATM GBP1 GBP2 GBP3 GCH1 GCN1 GDF15 GEM GFI1 GFM1 GFM2 GGH GLIS3 GLOD4 GLT8D1 GLUD1 GMFB GMPS GNAI1 GNG10 GNPAT GOLGA4 GOLGB1 GPM6B GPNMB GPR183 GPSM2 GPX3 GPX4 GRB10 GRIA2 GRIK3 GRK2 GRK3 GRSF1 GSPT1 GSS GSTA2 GSTM2 GSTM3 GSTM4 GSTO1 GSTP1 GTPBP4 GYG1 GYPB GZMA H1-0 H2AC6 H2AX H2AZ2 H2BC21 HACD3 HAL HARS2 HAT1 HCFC1 HCK HDAC2 HEXB HIF1A HLA-A HLA-B HLA-DMB HLA-DOA HLA-DPA1 HLA-DPB1 HLA-DQA1 HLA-DQB1 HLA-DRA HLA-DRB1 HLA-E HMBS HMGA1 HMGA2 HMGB1 HMGCL HMGCS2 HMOX1 HNRNPA1 HNRNPU HOXB5 HOXD1 HPN HS3ST1 HSD17B4 HSPA12A HSPB8 HTATIP2 ICA1 ICAM3 ID1 ID4 IDE IDI1 IDO1 IFI16 IFI27 IFNAR1 IFNGR1 IFT46 IGF1 IGF2R IGLL1 IGLL5 IKZF1 IL13RA1 IL15RA IL17RA IL18R1 IL1B IL1R2 IL1RAP IL2RB IL2RG IL32 IL33R IL6R IL6ST IL7 ILK IMPA2 IMPACT IMPDH1 INPP5D INPP5K INPPL1 IRAK1 IRF1 IRF2 IRF2BP2 IRF7 IRF8 IRS1 ISCA1 ISCA2 ISL1 ITGA5 ITGA6 ITGAE ITGAL ITGAX ITGB2 ITGB4 ITGB5 ITGB8 ITM2C ITPR3 JADE2 JADE3 JUND JUP KANK1 KARS1 KAT7 KCNAB1 KCNMA1 KCNMB1 KCNQ1 KCTD15 KHK KHSRP KIAA0040 KIF14 KIF23 KIT KLF6 KLK5 KLRC3 KMT2A KPNA3 KRT18 KRT19 KRT5 KRT6B KRT7 KRT8 KYNU LAD1 LAMA3 LAMC1 LAPTM5 LAT LBP LCK LCN2 LCP1 LCP2 LDHB LDLRAD4 LGALS14 LGMN LIF LIG3 LIPE LMBR1 LMCD1 LMNB2 LMO7 LNPEP LOXL1 LOXL2 LPAR6 LPIN1 LRBA LRP2 LRP8 LRRC17 LRRC8B LRRC8C LRRFIP1 LSP1 LTA LTB LTBR LUM LY6E LYPLA1 MACF1 MACO1 MADD MAF MAFG MAL MALSU1 MAN1A2 MAN2C1 MAOB MAP1B MAP2K3 MAP2K4 MAP2K6 MAP3K1 MAP3K14 MAP3K8 MAP4K2 MAP7 MAPK1 MAPK10 MAPK13 MAPK7 MAPKAPK2 MAPRE2 MARVELD2 MATR3 MAX MCM3 MCM4 MCM6 MED13L MED17 MEF2A MEF2C MELK MEN1 METAP2 METTL18 MFAP1 MGST2 MIA3 MICA MIDEAS MIF MINAR1 MLH1 MMACHC MME MMP1 MMP14 MMP19 MMP7 MMP9 MNAT1 MORF4L2 MPO MPP1 MPP7 MRPL3 MRPS12 MRPS27 MS4A1 MSN MST1R MT1F MT1H MT1X MT2A MTHFD2 MTM1 MTMR12 MTR MUC1 MUTYH MX1 MX2 MYB MYBL1 MYBL2 MYC MYL6 MYLIP MYO1B MYO1E MYO3A MYO6 MYOF MZF1 NAA10 NAE1 NAMPT NAP1L1 NCAPH NCAPH2 NCBP1 NCK1 NCKAP1L NDP NDUFA7 NDUFA9 NDUFS4 NECTIN3 NEDD4 NELFE NEO1 NF1 NFATC1 NFATC3 NFATC4 NFIB NFKB2 NFKBIE NFS1 NGFR NHERF1 NHERF2 NHLH2 NHLRC3 NHSL3 NINJ1 NIT1 NKG7 NKX2-1 NLK NME3 NME4 NMI NNAT NNMT NOP2 NPHP1 NPIPB3 NPRL3 NPY1R NQO1 NQO2 NR1D1 NR1D2 NR2E3 NR4A2 NR4A3 NRAP NRGN NRP2 NSF NSG1 NT5DC2 NT5E NTHL1 NUBP1 NUCKS1 NUFIP2 NUMA1 NUP93 NUTF2 NVL NXF1 OAS1 OAT OBSL1 OCLN ODC1 OIT3 OLAH ORC1 ORC2 ORM2 OSBP OSBP2 OSBPL3 OXCT1 OXSM P2RX4 P2RX5 PABPC1 PAK1 PAPPA PAPSS2 PBX1 PCBP2 PCLAF PCM1 PCTP PDCD4 PDCD5 PDCD6IP PDE4B PDE4DIP PDE6G PDE7A PDGFA PDGFRL PDHA1 PECAM1 PELI1 PELO PEX12 PFDN5 PFKP PGM1 PGRMC2 PHC2 PHKB PHLDA1 PIGF PIGT PIK3CG PIP5K1A PIP5K1C PKD2 PKMYT1 PKNOX1 PLA2G7 PLA2R1 PLAAT3 PLAUR PLCG2 PLD3 PLEK PLEKHB2 PLIN3 PLK1 PLK4 PLOD3 PLP1 PLPP3 PLXNB3 PLXNC1 PML PMP22 PMVK PNKD PNOC PNP PNPLA4 PNRC1 POFUT1 POLR1A POLR2A POLR2G POLR2K PON2 POPDC2 POR POSTN PPM1J PPOX PPP1R10 PPP1R2 PPP2CA PPP2R1A PPP2R1B PPP2R2B PPP2R3A PPP2R5A PPP2R5C PPP2R5E PPP3CB PPP6C PRDX2 PRDX3 PRELID1 PRKACB PRKAG1 PRKAR2B PRKCA PRKCB PRKCD PRNP PRODH PROM1 PRORP PSEN2 PSG4 PSMB10 PSMB9 PSME1 PSME4 PTAFR PTCH1 PTDSS1 PTGER3 PTGER4 PTGES PTGS2 PTMS PTP4A1 PTPN13 PTPN14 PTPN2 PTPN21 PTPN4 PTPN7 PTPRA PTPRC PTPRR PTPRS PTPRT PUM3 PYGL PYROXD1 RAB31 RAB40A RAB4A RAB6A RAB7A RABEP1 RABEPK RAC2 RAC3 RAD51B RAD54L RAF1 RALA RALB RALGAPA1 RALGPS1 RALGPS2 RANBP1 RAP1B RAP2A RARB RARG RARRES2 RASA1 RASSF7 RB1CC1 RBL2 RBM17 RBM25 RBM34 RBM38 RBM5 RBMS1 RBP5 RBPJ RCN1 RCOR1 RDH5 REEP5 REL RELN RET RETREG3 REXO2 RFC3 RFC4 RFX5 RGL2 RGN RGS13 RGS16 RGS5 RHOA RHOB RHOC RHOG RHOJ RIN2 RNF14 RNF5 RNH1 ROCK2 RPIA RPL13A RPL27 RPL27A RPL36A RPS6KA3 RRAGB RRP1B RSAD2 RTKN RUBCNL RUNX1 RUNX3 S100A12 S100A4 S100B SALL2 SAR1B SC5D SCAMP4 SCFD1 SDC4 SDF2 SDHA SDHB SEC13 SEC16A SEC24C SEC61G SEC62 SELE SELENOT SELL SEMA3C SEMA4D SERBP1 SERPINB1 SERPINC1 SERPINE2 SETD7 SETDB1 SFRP1 SFRP4 SH2B1 SH2B2 SH3BP2 SHBG SHMT2 SHROOM3 SIAH1 SIAH2 SIGMAR1 SIK1 SKP1 SLA SLAMF1 SLC15A2 SLC16A3 SLC22A3 SLC25A38 SLC25A4 SLC25A5 SLC2A3 SLC33A1 SLC39A6 SLC3A2 SLC44A2 SLC4A2 SLC67A1 SLC7A5 SLK SLN SLPI SMAD3 SMARCA1 SMARCC2 SMC1A SMN2 SMOX SMS SNAPC2 SNRNP27 SNTB1 SNW1 SNX1 SNX14 SNX5 SOCS1 SOCS2 SOD1 SOD2 SORL1 SOX4 SP1 SP140 SPCS2 SPI1 SPIB SPOP SPRR1B SRARP SRF SRGN SRP19 SRP9 SRPK1 SRPK2 SRSF5 SRSF7 SSR1 ST6GAL1 ST6GALNAC2 ST8SIA1 STAC STAM STARD10 STAT3 STEAP2 STK38 STK39 STRN3 STUM SUOX SUPT5H SUPT6H SYBU SYK TACC3 TADA1 TAF10 TAF12 TAGLN2 TAP1 TARBP2 TARP TATDN2 TAX1BP1 TAX1BP3 TBCA TCEA3 TCF12 TCF7L2 TCL1A TEK TET3 TFAM TFCP2 TFDP1 TFF3 TGFA TGFB1 TGFB3 THBS4 THRA THY1 TIMP2 TINF2 TKFC TM4SF1 TM4SF18 TM9SF1 TMCO1 TMEM106A TMEM11 TMEM132B TMEM41B TMSB15B TNFAIP3 TNFRSF17 TNFRSF25 TNFSF10 TNK2 TNPO1 TOM1L2 TOP1 TOR1A TP53 TP53BP1 TP53BP2 TP53I11 TPBG TPD52 TRAF1 TRAF3 TRAFD1 TRAM1 TRAPPC11 TRAPPC13 TRDN TRIB2 TRIM29 TRIM31 TRIM73 TRIP10 TRIP11 TRIP4 TRIQK TSG101 TSPAN31 TSPAN5 TTYH3 TUBA4A TUBB TUT4 TYRO3 TYROBP U2SURP UBE2B UBE2D3 UBE2J1 UBFD1 UBL4A UBXN2B UCHL1 UCK2 UCP2 UFD1 UGP2 UMPS UNC119 UPP1 UQCR11 UQCRQ USP10 USP14 USP6NL UXS1 VAMP2 VCAM1 VEGFA VEZF1 VGLL1 VGLL4 VPS41 VWF WAS WDR31 WDR43 WDR74 WDR83OS WFDC2 WNK1 WNT2 WNT5B XBP1 XPA XPC XRRA1 YES1 YKT6 YTHDC2 YWHAZ ZBTB18 ZBTB4 ZBTB7A ZC3H11A ZC3H12C ZCCHC9 ZER1 ZFP36L2 ZKSCAN7 ZMYM3 ZMYM4 ZMYND11 ZNF177 ZNF200 ZNF24 ZNF28 ZNF395 ZNF410 ZNF592 ZNF629 ZNRF2

Column: 1756-0500-4-471-S5.XLS-sourceBatch660110-Breast_tumor_ER_category_LBA_Sotiriou_C_et_al
Caption: In the total of 7**5**  Additional file 5Table S4. 72 differentially expressed gene sets  Click here for file
Genes (1320): ABI1 ACADL ACADSB ACAP3 ACIN1 ACOT4 ACP1 ACTA2 ACTB ACTG2 ADA ADAM15 ADAM17 ADH5 ADIPOQ ADIRF ADRA2A ADSL ADSS2 AFF3 AFP AGA AGL AGO2 AIF1 AIG1 AIM2 AK2 AKAP10 AKAP12 AKTIP ALCAM ALDH1A3 ALDH3A2 ALDH3B1 ALDH6A1 ALDH7A1 ALDH9A1 ALPP ALS2CL AMFR ANGPT2 ANKRD7 ANOS1 ANXA1 AOAH AOC3 AOX1 AP3B1 AP3B2 APC APEX1 APOBEC3A APOE APPBP2 APPL2 APRT AQP5 ARG1 ARG2 ARHGEF16 ARHGEF17 ARID4A ARL3 ARL4C ARL6IP1 ARMCX3 ARNT2 ARPC1B ARPC2 ARSA ASAH1 ASAP1 ASF1A ASGR2 ASL ATF2 ATF3 ATF4 ATG9B ATP1B3 ATP6V0A2 ATP6V1C1 ATP6V1C2 ATP7A ATRX ATXN1L AUH AURKA AURKB AZIN1 BAK1 BAP1 BBOF1 BBS9 BCAT2 BCKDHA BCL2 BCL2A1 BCL2L2 BCL3 BCL7A BCL7B BCL9 BCLAF1 BCR BICRAL BIRC2 BIRC3 BLK BLVRA BLZF1 BMI1 BMPR1A BMPR2 BNC1 BNIP3L BRAF BRCC3 BRD8 BSG BTAF1 BTD BTF3 BTG1 BTG2 BTN2A1 BTN2A2 BTN3A1 BTN3A3 BUB1 BUD31 C1QC C1QTNF1 C1R C1orf21 C1orf50 C4A CACNA1D CACNA2D2 CAMK2D CAMP CAPN1 CAPN12 CAPN7 CAPZA2 CASP1 CASP10 CASP3 CASP4 CBFB CBR4 CBS CCDC106 CCDC86 CCL13 CCL16 CCL18 CCL19 CCL2 CCL7 CCNA2 CCNB1 CCNE1 CCNG2 CCNH CCNI CCNY CCP110 CCPG1 CCR1 CCR2 CCR5 CCT4 CCT6A CCT7 CCT8 CD151 CD180 CD1C CD2 CD200 CD302 CD37 CD38 CD3D CD3E CD3G CD40 CD44 CD46 CD48 CD5 CD52 CD53 CD59 CD63 CD72 CD79A CD79B CD83 CD86 CD8B CD9 CDC123 CDC20 CDC25B CDC25C CDC42 CDC6 CDIPT CDK1 CDK13 CDK16 CDK2 CDK2AP1 CDK5 CDK7 CDKN1B CDKN2A CDKN2C CDKN3 CEACAM5 CELSR2 CENPF CEP290 CES2 CETN3 CFAP298 CFAP69 CFB CFLAR CGRRF1 CHAF1B CHD1 CHD2 CHI3L1 CHI3L2 CHL1 CHMP1A CIITA CIPC CISD1 CISH CITED2 CKAP4 CKS1B CKS2 CLCN3 CLDN10 CLGN CLIC1 CLK1 CLK2 CLPS CMPK2 CMTM7 CNOT9 CNP COG2 COL3A1 COL4A2 COL6A3 COPB1 COPS8 COQ6 CORO1A COX17 CP CPA3 CPN2 CPNE6 CPZ CR1 CRADD CREB1 CREBBP CREBRF CREM CRHBP CRIP2 CRTAP CSF2RB CSK CSNK1A1 CSNK1G2 CSNK2A2 CSRP2 CTAG1A CTBP1 CTBP2 CTDSPL CTNNA1 CTSB CTSC CTSO CUL4A CX3CL1 CX3CR1 CXCL1 CXCL10 CXCL5 CXCL9 CXCR2 CXCR5 CXCR6 CYBB CYP2J2 CYP4B1 CYRIA CYTH1 CYTH2 CYTH4 CYTIP CZIB DAD1 DARS1 DAZAP2 DCBLD2 DCLK1 DCTD DCTN1 DDB1 DDIT3 DDR1 DDX17 DDX21 DEFA1 DGCR2 DGKD DGUOK DHFR DHPS DHRS1 DHX34 DLGAP5 DLX4 DLX5 DMD DMWD DNAAF1 DNAJC12 DOCK7 DOK1 DPP6 DRAP1 DRG1 DSC2 DUSP1 DUSP2 DUSP28 DUSP5 DUSP7 DYNC1LI2 DYRK2 E2F3 E2F4 E2F5 EBP ECI1 EDEM1 EDN1 EDNRA EED EFCAB14 EFR3A EGFR EHD1 EI24 EIF2B5 EIF2S1 EIF3B EIF3G EIF4E EIF5 ELF4 ELK1 ELMO1 ELP2 EML2 EMP2 ENC1 ENOX2 ENPP1 ENTREP3 EPC1 EPHA4 EPHB1 EPHB3 EPHB4 EPHB6 EPHX2 EPS8 ERI3 ESR1 ESS2 ETV5 ETV6 EWSR1 EXOSC10 EXT1 F5 FAAH FABP3 FABP5 FABP7 FADD FAM110A FAM110B FAM120A FAM131B FAM135A FAM13A FAP FAS FASTKD4 FBL FBXL2 FCER1G FCGR2B FCGR3A FCGRT FDPS FEN1 FERMT3 FGF1 FGF13 FGFR3 FGR FIG4 FKBP6 FLNA FLNB FLOT1 FMO1 FMO5 FOLH1 FOLR2 FPGT FPR1 FRY FTH1 FTL FUBP3 FUCA1 FUT4 FUT8 FYB1 FYN GAA GABRE GABRP GAMT GAPDH GART GATA2 GATA3 GATA6 GATM GBP1 GBP2 GBP3 GCH1 GCN1 GDF15 GFI1 GFM1 GFM2 GGH GLOD4 GLT8D1 GLUD1 GMFB GMPS GNAI1 GNG10 GNPAT GOLGA4 GOLGB1 GPI GPM6B GPNMB GPR183 GPSM2 GPX2 GPX3 GRB10 GRIA2 GRIK3 GRK2 GRSF1 GSPT1 GSS GSTA2 GSTM2 GSTM3 GSTM4 GSTO1 GSTP1 GTPBP4 GUK1 GYG1 GYPB GZMA H1-0 H2AX H2AZ2 H4C2 HACD3 HAL HARS2 HAT1 HCAR2 HCFC1 HCK HDAC1 HDAC2 HEXB HIF1A HLA-A HLA-B HLA-DOA HLA-DPA1 HLA-DPB1 HLA-DQA1 HLA-DQB1 HLA-DRA HLA-DRB1 HLA-E HLF HMGA1 HMGA2 HMGB1 HMGCL HMOX1 HNRNPA1 HNRNPLL HNRNPU HOXB5 HOXD1 HPN HS3ST1 HSD17B3 HSD17B4 HSPA12A HSPB8 HTATIP2 HTR2A HUWE1 ICAM3 ID1 IDE IDH2 IDI1 IDO1 IER2 IFI16 IFI27 IFNAR1 IFNGR1 IFRD2 IFT46 IGF1 IGF2R IGFBP3 IGLL1 IGLL5 IKZF1 IL13RA1 IL15RA IL17RA IL18R1 IL1B IL1R2 IL1RAP IL2RG IL32 IL4R IL6R IL6ST IL7 ILK IMPA2 IMPACT IMPDH1 INPP1 INPP5D INPP5K INPPL1 IRAK1 IRF1 IRF2 IRF2BP2 IRF7 IRF8 IRS1 ISCA1 ISG15 ISL1 ITGA5 ITGA6 ITGAE ITGAL ITGB2 ITGB4 ITGB5 ITGB7 ITGB8 ITGBL1 ITM2C ITPR3 JADE2 JMJD1C JUNB JUP KANK1 KARS1 KBTBD2 KCNMA1 KCNMB1 KCNQ1 KCTD15 KDR KDSR KEL KHK KHSRP KIAA0040 KIF23 KIT KLF6 KLHL5 KLK5 KLRC3 KMT2A KPNA3 KRT18 KRT19 KRT5 KRT6B KRT7 KRT8 KYNU LAD1 LAMA2 LAMA3 LAMC1 LAMP2 LAPTM5 LAT LBP LCK LCN2 LCP1 LCP2 LDHB LDLRAD4 LGALS14 LGMN LIF LIG3 LMBR1 LMCD1 LMNB1 LMNB2 LMO7 LNPEP LOXL1 LOXL2 LPAR6 LPIN1 LRBA LRP2 LRP8 LRRC17 LRRC8B LRRC8C LSP1 LTA LTB LTBR LUM LY6E LYPLA1 MACF1 MACO1 MAD2L1 MADD MAF MAFG MAL MALSU1 MAN1A2 MAN2C1 MAOB MAP1B MAP2K3 MAP2K4 MAP2K6 MAP3K1 MAP3K14 MAP3K8 MAP4K2 MAP7 MAPK10 MAPK13 MAPK7 MAPKAPK2 MAPRE2 MARCKS MATR3 MAX MCM3 MCM4 MCM6 MED13L MED17 MEF2A MEF2C MELK MEN1 METTL18 MFAP1 MFSD2B MGAT3 MGST2 MIA3 MICA MIDEAS MIF MINAR1 MLH1 MMACHC MME MMP1 MMP14 MMP19 MMP7 MMP9 MNAT1 MORF4L2 MPO MPP1 MPP7 MRPL3 MRPS12 MRPS27 MS4A1 MSN MST1R MT1F MT1H MT1X MT2A MTHFD2 MTM1 MTMR12 MTR MUC1 MUTYH MX1 MX2 MYB MYBL1 MYBL2 MYC MYCL MYLIP MYO1B MYO1E MYO3A MYO6 MYO9B MYOF NAA10 NAE1 NAMPT NAP1L1 NBL1 NCAPH NCAPH2 NCK1 NCKAP1L NDP NDUFA7 NDUFA9 NDUFS4 NEDD4 NEK3 NELFE NF1 NFATC1 NFATC3 NFATC4 NFIB NFKB2 NFKBIE NFS1 NFYA NFYB NGFR NHERF1 NHERF2 NHLH2 NHLRC3 NHSL3 NKG7 NLK NME3 NME4 NMI NNMT NOP2 NPHP1 NPIPB3 NPRL3 NPY1R NQO1 NQO2 NR1D1 NR1D2 NR3C2 NR4A2 NRAP NRGN NRP2 NSF NSG1 NT5DC2 NT5E NUBP1 NUFIP2 NUMA1 NUP93 NUTF2 NXF1 OAS1 OAT OBSL1 OCLN ODC1 OIT3 OLAH OLR1 OMD OPCML ORC1 ORC2 ORM2 OSBP OSBP2 OSBPL3 OXCT1 P2RX4 P2RX5 PAK1 PAPPA PAPSS2 PAXIP1 PBX1 PBX2 PCBP2 PCLAF PCM1 PCTP PDCD4 PDCD5 PDCD6IP PDE4DIP PDE6G PDE7A PDGFA PDGFRL PDHA1 PECAM1 PEF1 PELI1 PEX12 PFDN5 PFKL PFKP PGM1 PGRMC2 PHKB PHLDA1 PIGF PIGT PIK3CG PIP5K1A PIP5K1C PKD2 PKMYT1 PKNOX1 PLA2G7 PLA2R1 PLAAT3 PLAUR PLCB4 PLCG2 PLD3 PLEK PLEKHB2 PLIN3 PLK1 PLK2 PLK4 PLOD3 PLP1 PLPP3 PLXNB3 PLXNC1 PML PMP22 PNKD PNOC PNP PNPLA4 PNRC1 POFUT1 POLR1A POLR2K PON2 POPDC2 POR POSTN PPM1J PPOX PPP1R10 PPP1R2 PPP2CA PPP2R1A PPP2R1B PPP2R2B PPP2R3A PPP2R5A PPP2R5C PPP2R5D PPP3CB PPP6C PRAME PRDX2 PRDX3 PRELID1 PRKACB PRKAG1 PRKAR2B PRKCA PRKCB PRKCD PRNP PRODH PROM1 PRORP PRP4K PSEN2 PSMB10 PSMB9 PSMC6 PSME4 PTAFR PTCH1 PTGER3 PTGER4 PTGES PTGS2 PTH PTMS PTP4A1 PTPN1 PTPN13 PTPN14 PTPN2 PTPN21 PTPN4 PTPN7 PTPRA PTPRC PTPRR PTPRS PTPRT PUF60 PUM3 PVALB PYGL PYROXD1 RAB31 RAB35 RAB40A RAB4A RAB5A RAB7A RABEP1 RABEPK RAC2 RAC3 RAD50 RAD51B RAD54L RAF1 RALA RALB RALGAPA1 RALGPS1 RALGPS2 RAN RANBP1 RAP1B RARB RARG RASA1 RASSF7 RB1CC1 RBL2 RBM34 RBM38 RBM5 RBP5 RBPJ RCN1 RCOR1 REEP5 RET RETREG3 REXO2 RFC3 RFC4 RFX5 RGL2 RGN RGPD5 RGS13 RGS16 RGS5 RHOA RHOB RHOC RHOG RHOJ RIN2 RNF14 RNF5 RNH1 RPIA RPL10A RPL13A RPL27 RPL27A RPL36A RPS6KA3 RRAGB RRP1B RSAD2 RTKN RUBCNL RUNX1 RUNX3 S100A12 S100A4 S100B SAV1 SC5D SCAMP4 SCFD1 SDC4 SDF2 SDHA SDHB SEC13 SEC16A SEC24C SEC61G SEC62 SELENOT SELL SEMA3C SEMA4D SERPINB1 SERPINC1 SETD7 SETDB1 SFRP1 SFRP4 SGCB SH2B1 SH2B2 SH3BP2 SHBG SHISA7 SHMT2 SHROOM3 SIAH1 SIAH2 SIGMAR1 SLA SLAMF1 SLC15A2 SLC16A3 SLC22A3 SLC25A38 SLC25A4 SLC25A5 SLC2A3 SLC39A6 SLC3A2 SLC67A1 SLC7A5 SLF2 SLK SLN SMAD3 SMARCA1 SMARCA2 SMARCC2 SMC1A SMN2 SMOX SNAPC2 SNRNP27 SNRPN SNTB1 SNX1 SNX14 SNX5 SOCS1 SOCS2 SOD2 SORL1 SOS1 SOX4 SP1 SP140 SPCS2 SPIB SPOP SPRR1B SRARP SRF SRGN SRP19 SRP9 SRPK1 SRPK2 SRSF5 SRSF7 SS18 SSR1 ST6GAL1 ST6GALNAC2 ST8SIA1 STAC STAM STARD10 STAT3 STK38 STK39 STRN3 SUPT6H SYBU SYK SYMPK TACC3 TADA1 TAF10 TAF11 TAF12 TAGLN2 TAP1 TARP TATDN2 TAX1BP1 TBCA TBXA2R TCEA3 TCERG1 TCF12 TCF3 TCF7L2 TCIRG1 TCL1A TEK TET3 TFAM TFCP2 TFF3 TGFB3 THBS4 THOC5 THRA THY1 TIMP2 TM9SF1 TMCO1 TMEM106A TMEM11 TMEM132B TMEM31 TMEM41B TMSB15B TNFAIP3 TNFRSF17 TNFRSF25 TNFSF10 TNK2 TNPO1 TNRC6A TOM1L2 TOP1 TOP2A TOP2B TOR1A TP53 TP53BP1 TP53BP2 TP53I11 TPBG TPD52 TRAF1 TRAF2 TRAF3 TRAF6 TRAFD1 TRAM1 TRAP1 TRAPPC11 TRAPPC13 TRIB2 TRIM26 TRIM29 TRIM31 TRIM32 TRIM73 TRIP10 TRIP11 TRIP4 TRIQK TSG101 TSPAN31 TSPAN5 TTL TTYH3 TUBA4A TUBB TUT4 TYROBP U2SURP UBE2B UBE2D3 UBE2I UBE2J1 UBL4A UBXN2B UCHL1 UCK2 UCP2 UFD1 UMPS UNC119 UPP1 UQCRFS1 UQCRQ USP10 USP14 USP6NL USP8 USP9X UTP15 UTRN UXS1 VAMP2 VASH1 VCAM1 VEGFA VEZF1 VGLL1 VGLL4 VPS41 VPS4A WAS WDR31 WDR43 WDR74 WDR83OS WFDC2 WNK1 WNT5B XBP1 XPA XPC XRRA1 YKT6 YTHDC2 YWHAZ ZBTB18 ZBTB4 ZBTB7A ZC3H11A ZC3H12C ZCCHC9 ZER1 ZFP36L2 ZKSCAN7 ZMYM3 ZMYM4 ZMYND11 ZNF177 ZNF24 ZNF28 ZNF32 ZNF33B ZNF410 ZNF525 ZNF592 ZNF629 ZNF676 ZNF681 ZNF706 ZNF75D ZNF829 ZNFX1 ZNRF2

Column: 1756-0500-4-471-S5.XLS-sourceBatch660110-Breast_tumor_relapse_or_not_Sotiriou_C_et_al
Caption: In the total of 7**5**  Additional file 5Table S4. 72 differentially expressed gene sets  Click here for file
Genes (337): ABCF3 ACAD11 ACAP3 ACTB ACTG2 ADSL AGO2 AHSG ALG13 ALOX5 AMPH ANO6 ANXA11 AP4M1 APPL2 AQP3 ARF1 ARFGAP1 ARG1 ARG2 ARL2BP ARPC3 ARPC5 ASB1 ATP1B2 ATP1B3 AURKA AURKB BBOF1 BCKDHB BCL2 BCR BRCA1 BST1 BUB1 CALR CAMK2D CCL11 CCL25 CCNA2 CCNC CCNG2 CCPG1 CCT6A CCT7 CD59 CD74 CDC25B CDC42 CDC7 CDH13 CDK2 CDK5 CDKN3 CEACAM5 CEBPD CENPF CEP290 CES2 CFAP69 CISH CKB CKS2 CLCN3 CLIC1 CLK1 CLK2 COMT COPB1 COQ6 CPA3 CPB2 CRYBA4 CS CSE1L CTSB CTSO CUL5 CYB5B CYP2J2 CYP4B1 DCBLD2 DDOST DDX17 DHFR DNASE1L3 DPYS DSEL DUSP1 E2F4 EI24 EIF2B2 EIF4A1 ELF3 ELN EPS8L1 ERCC5 EXT1 FABP5 FAF1 FANCG FASTKD4 FDPS FEN1 FGF13 FGFR4 FRY FRZB FTL GABRD GALC GAPDH GATA3 GATM GFI1 GHR GLA GNAL GNAS GSTM3 GUK1 GYPB H3-3B HDAC2 HIF1A HLF HOXD1 HPN HS3ST1 HSD17B6 HSPA12A HSPA8 HTATIP2 IDUA IER2 IFNAR1 IFNGR1 IL32 IMPACT INPPL1 INSIG1 IRF2BP2 IRF5 ITGA5 ITGAE ITGBL1 KARS1 KAT6A KIF21B KIF23 KIF3A KYNU LAMA2 LCN2 LDHA LIG3 LMNB1 LOX LRATD1 LRRC17 LYL1 MAD2L1 MADD MAP1B MAPK1 MCEE MCL1 MCM4 MCM6 MELK MGLL MICA MMP1 MRE11 MRPL3 MTMR3 MYBL2 MYL1 MYL6B NAP1L3 NCBP1 NCK1 NDP NEK3 NEMP1 NFYA NPRL3 NQO1 NRAP NT5E NTRK2 NUMA1 NUP205 NUTF2 OGN OIT3 OMD ORC2 OSBPL10 OSBPL1A OSTF1 PAK2 PAX6 PBX2 PBX3 PCMT1 PCNA PCTP PEBP1 PGAM1 PGM1 PHLDA1 PHYH PLA2G5 PLK1 PLP1 PLP2 PMEL PNKD PNP PON3 POR PPA1 PPM1D PPP1CA PPP1R12A PPP2R1B PPP2R2B PPP5C PRAME PRKCI PRKG1 PRLR PRODH PSMB7 PSMD14 PTK2 PTPA PTPRCAP PTPRF PTPRT RAB40A RALGPS2 RARB RBM17 RBPJ RDX REL RETREG3 RFC4 RIT2 RLN1 RNH1 RPSA RTKN S100P SAT1 SDK2 SEC14L1 SEC24C SEC61G SELP SEMA3B SFN SH2B1 SH3RF2 SHMT2 SKAP1 SLC16A3 SLC23A2 SLC25A1 SLC25A5 SLC25A6 SLC3A2 SMAD4 SNRPB SOCS1 SOCS2 SRPK1 SRPRB SSR1 STAT5B STAT6 STK11 STRBP STX5 SYT17 TACC3 TAGLN2 TARBP1 TCEAL1 TCERG1 TFDP1 TFG TGFB3 THOC1 THOC5 TIMP2 TMEM31 TMEM94 TNFAIP6 TNPO1 TOM1L2 TOP2A TP53BP1 TRIO TTC23L TUBA3D TUBA4A TUBB TYMS TYR UAP1 UBE4B UBL4A UBQLN1 UBR2 UCP2 UPP1 USP31 VASH1 VCL WAS XPA XPC XRCC5 YIF1A YKT6 YWHAZ ZBTB18 ZMYM4 ZMYND11 ZNF146 ZNF516 ZNF518A ZNF829 ZPBP
